Source: Rummagene, which extracts columns of genes from supplementary tables. Genes are given as human symbols even where the study used another organism, and not in the table's order.

Genes (43): ABI2 ANTXR1 ARPP21 BBS9 BMPER BMPR2 CARMIL1 CASP8 CATSPER3 CD28 CPVL CREB5 CRH CTLA4 CYP7B1 DOCK2 DPY19L2 FGF10 FGF18 GKN1 GPR55 H6PD HOXA1 HOXA10 HOXA11 HOXA13 HOXA2 HOXA3 HOXA5 HOXA7 ICA1L ICOS JAZF1 MTOR PITX1 PNO1 PPP2CA PPP3R1 SLC2A5 SOX11 TARDBP TLR4 UBE2B
Column: Data_Sheet_1.docx-3-Gene
Caption: significantly adverse ROHs and analyzed the biological functions of these genes (Table 2 and **Supplementary Table S4**)  Function of candidate genes in the significantly unfavorable ROHs  Click here for additional data file

Paper: PMC9096619
